Gene lists read by software from the paper's tables and supplementary files (Rummagene). Names were converted to human gene symbols, whatever the organism studied; row order is not kept.

Genes (10): APC NOTCH1 KRAS PIK3CA FBXW7 BRAF PIK3R1 SMAD3 TP53 NRAS
Column: oncotarget-09-17756-s004.docx-0-; oncotarget-09-17756-s005.docx-0-; oncotarget-09-17756-s005.docx-1-
Caption: were adjusted depending on the volume of ctDNA used (raw data are shown in **Supplementary Tables 7**)

Genes (7): KRAS SMAD3 TP53 NRAS APC PIK3R1 PIK3CA
Column: oncotarget-09-17756-s005.docx-2-
Caption: reaction we added 12 μL of ddPCR™ Supermix for probes (no dUTP) (Bio-Rad # 1**8**)

Genes (7): NOTCH1 APC TP53 SMAD3 NRAS PIK3CA KRAS
Column: oncotarget-09-17756-s005.docx-4-
Caption: reaction we added 12 μL of ddPCR™ Supermix for probes (no dUTP) (Bio-Rad # 1**8**)

Genes (11): TP53 BRAF ERBB2 NRAS NOTCH1 FBXW7 PIK3CA KRAS APC PIK3R1 SMAD3
Column: oncotarget-09-17756-s003.docx-0-Gene
Caption: Mutation Detection Assays (Bio-Rad, Hercules, USA) were used to detect and quantify the variants (**Supplementary Table 5**)

Paper: PMC5915153
